Paper: PMC4531261
Gene lists read by software from the paper's tables and supplementary files (Rummagene). Names were converted to human gene symbols, whatever the organism studied; row order is not kept.

Column: v1.xml-Table_I-Pathway
Genes (9): BLM ERCC1 ERCC3 ERCC5 FUS GCGR GTF2H5 NR1H2 UVSSA
